Paper: PMC8178397
Source: Rummagene, which extracts columns of genes from supplementary tables. Genes are given as human symbols even where the study used another organism, and not in the table's order.

Column: 12276_2021_Article_613.nxml--Enzymes; 12276_2021_Article_613.nxml--PRMTs
Caption: the roles of PRMTs in cancer and the molecular mechanisms of each isoform (Table **2**)  The roles of PRMTs in cancerPRMT1PRMT2PRMT3CARM1PRMT5PRMT6PRMT7PRMT9
Genes (8): CARM1 PRMT1 PRMT2 PRMT3 PRMT5 PRMT6 PRMT7 PRMT9
